Gene lists read by software from the paper's tables and supplementary files (Rummagene). Names were converted to human gene symbols, whatever the organism studied; row order is not kept.

Genes (1260): A2M AAAS AATF ABCB10 ABCC1 ABCC4 ABCD3 ABCF1 ABCF2 ABLIM1 ACAD9 ACIN1 ACTA1 ACTB ACTG1 ACTL6A ACTN4 ADAR ADD1 ADD3 ADNP AFDN AFG3L2 AHCTF1 AHNAK AIFM1 AIMP2 AKAP17A ALB ALKBH5 ALYREF AMOT ANAPC1 ANAPC5 ANAPC7 ANXA2 ANXA5 ANXA6 AP2A1 AP2A2 AP2B1 AP2M1 AP2S1 AP3B1 APOA1 AQR ARGLU1 ARHGEF2 ARID1A ARID1B ARID2 ARL6IP4 ARPC2 ARPC3 ARPC4 ASCC3 ASH2L ASPH ATAD1 ATAD3A ATAD3B ATP13A1 ATP1A1 ATP1B3 ATP2A2 ATP5F1A ATP5F1B ATP5F1C ATP5F1D ATP5ME ATP5MF-PTCD1 ATP5MG ATP5MJ ATP5MK ATP5PB ATP5PD ATP5PF ATP5PO ATP6V0A1 ATP6V0A2 ATP6V0D1 ATP6V1A ATP6V1E1 ATRX AURKA AURKB BAIAP2 BANF1 BAZ1A BAZ1B BCAP31 BCAR1 BCAS2 BCL7A BCLAF1 BICRA BLM BMS1 BPTF BRD1 BRD2 BRD3 BRD9 BRIX1 BSG BUB3 BYSL C11orf98 C12orf43 C1QA C1QBP C1R C1orf35 C3 C4A CACTIN CAD CALD1 CALM2 CAMK2D CAND1 CANX CAPRIN1 CAPZA1 CAPZB CASK CBX3 CBX5 CCAR1 CCAR2 CCDC47 CCNB1 CCT4 CCT8 CD2BP2 CDC16 CDC27 CDC42 CDC42BPA CDC5L CDC73 CDIPT CDK11B CEBPZ CENPV CEP170 CFAP20 CFB CGGBP1 CHAMP1 CHCHD3 CHD1 CHD4 CHD7 CHERP CHTOP CIRSR CKAP2 CKAP4 CKAP5 CKMT1A CLASP2 CLK3 CLTA CLTC CMAS CMSS1 CNOT1 COA3 COIL COPA COPB1 COPB2 COPE COPG1 CORO1C COX15 COX4I1 COX5A COX5B COX6A1 COX6B1 COX6C COX7A2 COXFA4 CP CPNE3 CPSF1 CPSF2 CPSF3 CPSF4 CPSF6 CPSF7 CPVL CRNKL1 CSE1L CSK CSNK1A1 CSNK1G3 CSNK2A1 CSNK2A2 CSNK2B CSTF1 CSTF2 CSTF3 CTCF CTNNA1 CTNNB1 CTNNBL1 CTNND1 CTR9 CTTN CUL3 CUL4B CWC22 CWC25 CWC27 CYB5R1 CYB5R3 CYC1 CYFIP1 DAD1 DAP3 DARS1 DBN1 DCUN1D5 DDB1 DDOST DDX1 DDX17 DDX18 DDX21 DDX23 DDX24 DDX28 DDX31 DDX39A DDX39B DDX3X DDX41 DDX42 DDX46 DDX47 DDX5 DDX50 DDX51 DDX52 DDX54 DDX55 DDX56 DDX6 DEK DHCR7 DHX15 DHX30 DHX38 DHX8 DHX9 DIMT1 DIS3 DKC1 DLAT DLGAP5 DLST DNAJA1 DNAJA3 DNAJC11 DNAJC13 DNMT1 DOCK7 DPF1 DPF2 DRG1 DSG2 DSP DYNC1H1 DYNLL1 EBNA1BP2 EBP EDC4 EED EEF1B2 EEF1D EEF1E1 EEF1G EEF2 EFTUD2 EIF2B1 EIF2S3 EIF3A EIF3B EIF3C EIF3D EIF3E EIF3F EIF3G EIF3H EIF3I EIF3K EIF3L EIF3M EIF4A1 EIF4A3 EIF4G1 EIF4G2 EIF5A EIF6 ELAVL1 EMC1 EMC2 EMC3 EMC7 EMC8 EMD EMG1 EPB41 EPB41L2 EPB41L3 EPRS1 ERH ERLIN1 ERLIN2 ESF1 ESYT1 ESYT2 EWSR1 EXOSC1 EXOSC10 EXOSC2 EXOSC3 EXOSC4 EXOSC5 EXOSC7 EXOSC8 FAF2 FAM133B FAM162A FAM76B FANCI FAR1 FARP1 FARSA FASN FAU FBL FCF1 FGB FGG FIBP FIP1L1 FLG2 FLII FLNA FLNB FLNC FLOT1 FLOT2 FMR1 FN1 FNBP4 FRG1 FUBP3 FUS FXR1 FXR2 FYN G3BP1 G3BP2 GAPDH GAR1 GATAD2A GATAD2B GCN1 GDI2 GEMIN4 GK GLG1 GLYR1 GNA11 GNAI1 GNAI2 GNAI3 GNAS GNB1 GNB2 GNB4 GNG12 GNL3 GPC4 GPC6 GRWD1 GSN GTF2I GTF3C1 GTF3C3 GTF3C4 GTF3C5 GTPBP4 GTPBP6 H1-0 H1-10 H1-2 H1-4 H2AC14 H2AZ2 H2BC14 H3-3B H3-7 H4C1 HACD3 HADHA HADHB HBD HCFC1 HDAC1 HDAC2 HEATR1 HELLS HIP1 HLA-A HLTF HNRNPA0 HNRNPA1 HNRNPA2B1 HNRNPA3 HNRNPAB HNRNPC HNRNPD HNRNPDL HNRNPF HNRNPH1 HNRNPH2 HNRNPK HNRNPL HNRNPLL HNRNPM HNRNPR HNRNPU HNRNPUL1 HP1BP3 HPRT1 HPX HRAS HRNR HS2ST1 HSD17B12 HSP90AA1 HSP90AB1 HSPA1B HSPA5 HSPA8 HSPA9 HSPD1 HTATSF1 IARS1 IGF2BP1 IGF2BP3 IK ILF2 ILF3 IMMT INA INTS1 INTS10 INTS14 INTS3 INTS4 INTS5 INTS6 IPO4 IPO5 IPO7 IQGAP1 IQGAP2 IRS4 ITIH2 ITIH4 IWS1 JUP KARS1 KCTD12 KDM1A KDM4D KHDRBS1 KHSRP KIAA1671 KIDINS220 KIF22 KIF23 KIF2A KIF2C KIF4A KIF5B KIFC1 KIN KLHDC1 KPNA2 KPNA3 KPNA6 KPNB1 KRI1 KRR1 KRT1 KRT10 KRT14 KRT2 KRT5 KRT8 KRT9 KTN1 LAMTOR1 LAMTOR2 LAMTOR3 LAMTOR5 LARP1 LARP4 LARS1 LBR LDHA LDHB LEMD3 LEO1 LIG3 LIMA1 LIN7C LLPH LMNA LMNB1 LMNB2 LMO7 LOC102724159 LRCH2 LRP1 LRPPRC LRRC59 LSM2 LSM3 LSM4 LSM5 LSM6 LSM8 LUC7L LUC7L2 LUC7L3 LUZP1 LYAR LYN MACF1 MACROH2A1 MAFB MAGOHB MAGT1 MAP2K2 MAP4K4 MATR3 MAU2 MAZ MBD3 MBNL1 MCM3 MCM4 MCM5 MCM6 MCM7 MDC1 MDN1 MFAP1 MGST1 MGST3 MKI67 MLEC MMGT1 MORF4L1 MOXD1 MPC2 MPG MPHOSPH6 MPRIP MRE11 MRPL22 MRPL4 MRPL41 MRPL47 MRPL48 MRPL9 MRPS22 MRPS27 MRPS34 MRPS35 MRPS6 MRPS7 MRPS9 MRS2 MSH6 MT-CO2 MT-ND1 MT-ND4 MT-ND5 MTA1 MTA2 MTCH1 MTCH2 MTHFD2 MTPAP MTREX MTX2 MYBBP1A MYH10 MYH9 MYL12A MYL6 MYO18A MYO1B MYO1C MYO1D MYO5A MYO6 NAP1L1 NAPA NAT10 NCAPD2 NCAPG2 NCBP1 NCKAP1 NCOA5 NDUFA10 NDUFA11 NDUFA12 NDUFA13 NDUFA2 NDUFA5 NDUFA6 NDUFA8 NDUFA9 NDUFAF4 NDUFB1 NDUFB10 NDUFB3 NDUFB4 NDUFB5 NDUFB6 NDUFB8 NDUFB9 NDUFS1 NDUFS2 NDUFS3 NDUFS4 NDUFS5 NDUFS6 NDUFS7 NDUFS8 NDUFV1 NDUFV2 NEFL NEFM NEXN NHP2 NIFK NIPBL NKAP NKRF NKX2-5 NME2 NNT NOC2L NOC4L NOL6 NOL7 NOL9 NOLC1 NONO NOP16 NOP2 NOP56 NOP58 NOP9 NOSIP NPM1 NPM3 NSA2 NSD2 NSF NSUN2 NSUN5 NTHL1 NTPCR NUCLEOLIN NUDT21 NUMA1 NUP107 NUP133 NUP153 NUP155 NUP160 NUP188 NUP205 NUP210 NUP214 NUP37 NUP85 NUP93 NUP98 NUSAP1 OCIAD1 OMA1 ORC5 OSBPL8 OXA1L P4HB PA2G4 PABPC1 PABPC4 PAF1 PAICS PAK1IP1 PALM2AKAP2 PARP1 PARP2 PAXBP1 PBRM1 PCBP1 PCBP2 PCID2 PCMT1 PDCD11 PDCD6 PDCD6IP PDS5A PELO PELP1 PES1 PFKL PGAM5 PGLS PGRMC1 PHB1 PHB2 PHF10 PHF5A PHF6 PHF8 PHGDH PI4KA PIK3C2A PIK3R2 PKM PLEC PLG PLGRKT PLRG1 PLS3 PNISR PNN POGZ POLDIP3 POLR1G POLR2A POLR2B POLR2C POLR2D POLR2E POLR2G POLR2L PON1 POP1 POP4 PPFIA1 PPIA PPIG PPP1CA PPP1CB PPP1CC PPP1R10 PPP1R12A PPP1R18 PPP1R9B PPP2R1A PRC1 PRDX1 PRDX6 PRKAR2A PRKDC PRMT1 PRMT5 PRP4K PRPF19 PRPF3 PRPF31 PRPF38A PRPF38B PRPF4 PRPF40A PRPF6 PRPF8 PRPS1 PSIP1 PSMD8 PTBP1 PTDSS1 PUF60 PUM3 QKI RAB11A RAB13 RAB14 RAB1B RAB35 RAB5C RAC1 RACGAP1 RACK1 RAD23B RAD50 RADX RAE1 RAI14 RALA RALY RAN RANBP1 RANBP2 RANGAP1 RAP1A RAP1B RAP2A RARS1 RBBP4 RBBP6 RBBP7 RBM10 RBM12B RBM14 RBM15 RBM17 RBM25 RBM26 RBM27 RBM28 RBM39 RBM4 RBM42 RBM5 RBM8A RBMX RBMX2 RCC1 RCC2 RCL1 RCN2 RFC1 RFC2 RFC3 RFC4 RFC5 RFLNB RHOA RHOT1 RIF1 RIOX2 RNF2 RNPS1 RP2 RP9 RPA1 RPA2 RPL10 RPL10A RPL11 RPL12 RPL13 RPL13A RPL14 RPL15 RPL17 RPL18 RPL18A RPL19 RPL21 RPL22L1 RPL23 RPL23A RPL24 RPL26 RPL27 RPL27A RPL28 RPL29 RPL3 RPL30 RPL31 RPL32 RPL34 RPL35 RPL35A RPL36 RPL36A RPL37A RPL38 RPL4 RPL5 RPL6 RPL7 RPL7A RPL7L1 RPL8 RPL9 RPLP0 RPLP1 RPLP2 RPN1 RPN2 RPP25L RPP30 RPP40 RPRD1A RPRD1B RPRD2 RPS10 RPS11 RPS12 RPS13 RPS14 RPS15 RPS15A RPS16 RPS17 RPS18 RPS19 RPS2 RPS20 RPS21 RPS23 RPS24 RPS25 RPS27 RPS27A RPS28 RPS3 RPS3A RPS4X RPS5 RPS6 RPS7 RPS8 RPS9 RPSA RPTOR RPUSD3 RRAS2 RRBP1 RRP1 RRP12 RRP1B RRP7A RRP8 RSL1D1 RTCB RTRAF RUVBL1 RUVBL2 SACM1L SAFB SAMM50 SAP18 SAP30BP SART1 SATB2 SCAF4 SCML2 SCOC SCRIB SEC11A SEC13 SEC22B SEC61A1 SEC61B SEC63 SEH1L SERBP1 SERPINA3 SF1 SF3A1 SF3A2 SF3A3 SF3B1 SF3B2 SF3B3 SF3B5 SF3B6 SFPQ SFSWAP SFXN1 SGF29 SIN3A SKIC8 SLC12A2 SLC16A1 SLC1A5 SLC25A1 SLC25A11 SLC25A12 SLC25A13 SLC25A22 SLC25A24 SLC25A3 SLC25A4 SLC25A5 SLC25A6 SLC3A2 SLC4A7 SLC5A6 SLIRP SLIT2 SLTM SLX9 SMARCA1 SMARCA2 SMARCA4 SMARCA5 SMARCB1 SMARCC1 SMARCC2 SMARCD1 SMARCD2 SMARCD3 SMARCE1 SMC3 SMC4 SMCHD1 SMPD4 SMU1 SNAP23 SNIP1 SNRNP200 SNRNP27 SNRNP40 SNRNP70 SNRPA SNRPA1 SNRPB2 SNRPC SNRPD1 SNRPD2 SNRPD3 SNRPE SNRPF SNRPG SNRPN SNTB2 SNU13 SNW1 SNX9 SOAT1 SON SP2 SPCS2 SPCS3 SPECC1L SPOUT1 SPTAN1 SPTBN1 SPTBN2 SRBD1 SRCAP SREK1 SREK1IP1 SRP14 SRP54 SRP68 SRP72 SRP9 SRPK1 SRRM1 SRRM2 SRRT SRSF1 SRSF10 SRSF11 SRSF2 SRSF3 SRSF4 SRSF5 SRSF6 SRSF7 SRSF9 SSBP1 SSR1 SSR3 SSR4 SSRP1 STAG2 STEEP1 STOML2 STT3A STT3B STXBP3 SUB1 SUGP2 SUN2 SUPT16H SUPT6H SURF4 SYMPK SYNCRIP SYNJ2BP TAF15 TAF2 TAF5 TARDBP TASOR TBL2 TBL3 TCERG1 TCOF1 TECR TERF2 TEX10 TF TFAM TFAP2A TFB1M TFCP2 TFIP11 TFRC THOC1 THOC2 THOC3 THOC5 THOC6 THOC7 THRAP3 THYN1 TIA1 TIMM10 TIMM23B TIMM50 TIMM9 TIMMDC1 TJP1 TJP2 TMA16 TMED10 TMED9 TMEM33 TMEM43 TMOD3 TMPO TOE1 TOMM22 TOMM40 TOMM5 TOMM6 TOMM70 TOP1 TOP2A TOP2B TOR1AIP1 TPM1 TPM3 TPM4 TPR TPX2 TRA2A TRA2B TRIM21 TRIM28 TRIM33 TRIP12 TRMT10C TRMT112 TRMT1L TRRAP TSR3 TUBA1B TUBB TUBB4B TUBB8 TUFM TXN TXNL4A U2AF1 U2AF2 U2SURP UBAP2L UBP1 UBTF UFL1 UHRF1 UPF1 UPF3B UQCR10 UQCRB UQCRC1 UQCRC2 UQCRFS1 UQCRQ URB1 USP39 USP7 UTP14A UTP18 UTP4 UTRN VAPA VAPB VCP VDAC1 VDAC2 VDAC3 VEZF1 VIM VIRMA VPS13A VRK2 VRK3 WDR3 WDR33 WDR36 WDR43 WDR5 WDR6 WDR75 WDR82 WIZ WTAP XAB2 XPO1 XPO5 XPOT XRCC5 XRCC6 XRN2 YBX1 YEATS2 YES1 YME1L1 YTHDC1 YTHDC2 YWHAB YWHAE YWHAQ YWHAZ YY1 ZC3H11A ZC3H18 ZCCHC17 ZFR ZMPSTE24 ZMYM2 ZMYM3 ZMYND8 ZNF146 ZNF207 ZNF24 ZNF326 ZNF512 ZNF512B ZNF593 ZNRD2 ZRANB2
Column: elife-41305-fig2-figsupp1-data1.xlsx-Figure2-figure_supplement_1-sd1-Gene_ID
Caption: Mass spectrometry data from SS18-SSX1 purifications in HEK293T cells

Genes (1321): A2M AAAS AATF ABCB10 ABCC1 ABCC4 ABCD3 ABCF1 ABCF2 ABLIM1 ABT1 ACAD9 ACIN1 ACTA1 ACTB ACTG1 ACTL6A ACTN4 ACTR3 ADAR ADD1 ADD3 ADNP AFAP1 AFDN AFG3L2 AGK AHCTF1 AHNAK AIF1L AIFM1 AIMP2 AKAP17A ALB ALG6 ALKBH5 ALYREF AMOT ANAPC1 ANAPC5 ANAPC7 ANXA2 ANXA5 ANXA6 AP2A1 AP2A2 AP2B1 AP2M1 AP2S1 AP3B1 APOA1 AQR ARGLU1 ARHGEF2 ARID1A ARID1B ARL6IP4 ARPC2 ARPC3 ARPC4 ARPC5L ASCC3 ASH2L ATAD1 ATAD3A ATAD3B ATP11C ATP13A1 ATP1A1 ATP1B3 ATP2A2 ATP5F1A ATP5F1B ATP5F1C ATP5ME ATP5MF-PTCD1 ATP5MG ATP5MJ ATP5MK ATP5PB ATP5PD ATP5PF ATP5PO ATP6V0A1 ATP6V0A2 ATP6V0D1 ATP6V1A ATP6V1E1 ATRX AURKB BAIAP2 BANF1 BAZ1A BAZ1B BCAP31 BCAR1 BCAS2 BCL7A BCLAF1 BCOR BICRA BLM BMS1 BPTF BRD1 BRD2 BRD3 BRD9 BRIX1 BSG BUB3 BYSL C11orf98 C12orf43 C1QA C1QBP C1R C1orf35 C3 C4A CACTIN CAD CALD1 CALM2 CAMK2D CAND1 CANX CAPRIN1 CAPZA1 CAPZA2 CAPZB CASK CBX3 CBX5 CCAR1 CCAR2 CCDC47 CCDC86 CCNB1 CCT3 CCT4 CCT8 CD2BP2 CDC16 CDC27 CDC42 CDC42BPA CDC5L CDC73 CDIPT CDK11B CEBPZ CENPV CEP170 CFAP20 CFB CGGBP1 CHAMP1 CHCHD3 CHD1 CHD4 CHD7 CHERP CHTOP CIRSR CKAP4 CKAP5 CKB CKMT1A CLASP2 CLINT1 CLK3 CLTA CLTC CMAS CMSS1 CNOT1 COA3 COIL COPA COPB1 COPB2 COPE CORO1C COX15 COX4I1 COX5A COX5B COX6A1 COX6B1 COX6C COX7A2 COXFA4 CP CPNE3 CPSF1 CPSF2 CPSF3 CPSF4 CPSF6 CPSF7 CPVL CRNKL1 CSE1L CSK CSNK1A1 CSNK1G3 CSNK2A1 CSNK2A2 CSNK2B CSTF1 CSTF2 CSTF3 CTCF CTNNA1 CTNNB1 CTNNBL1 CTNND1 CTR9 CTTN CUL3 CUL4B CWC22 CWC25 CWC27 CYB5R1 CYB5R3 CYC1 CYFIP1 DAD1 DAP3 DARS1 DBN1 DCTN1 DDOST DDX1 DDX17 DDX18 DDX21 DDX23 DDX24 DDX28 DDX31 DDX39A DDX39B DDX3X DDX41 DDX42 DDX46 DDX47 DDX5 DDX50 DDX51 DDX52 DDX54 DDX55 DDX56 DDX6 DEK DERL1 DHCR7 DHX15 DHX16 DHX30 DHX37 DHX38 DHX8 DHX9 DIMT1 DIS3 DKC1 DLAT DLG1 DLGAP5 DLST DNAJA1 DNAJA3 DNAJC11 DNAJC13 DNMT1 DOCK7 DPF1 DPF2 DPF3 DRG1 DSG2 DSP DYNC1H1 DYNLL1 EBNA1BP2 EBP EDC4 EED EEF1B2 EEF1D EEF1E1 EEF1G EEF2 EFHD1 EFTUD2 EIF2B1 EIF2S3 EIF3A EIF3B EIF3C EIF3D EIF3E EIF3F EIF3H EIF3I EIF3K EIF3L EIF3M EIF4A1 EIF4A3 EIF4G1 EIF4G2 EIF5A ELAVL1 EMC1 EMC2 EMC3 EMC7 EMC8 EMD EMG1 ENY2 EPB41 EPB41L2 EPB41L3 EPHX1 EPRS1 ERBIN ERH ERLIN1 ERLIN2 ESF1 ESYT1 ESYT2 EWSR1 EXOSC1 EXOSC10 EXOSC2 EXOSC3 EXOSC4 EXOSC5 EXOSC7 EXOSC8 EXOSC9 FAF2 FAM133B FAM162A FAM76B FANCI FAR1 FARP1 FARSA FASN FAU FBL FCF1 FGB FGG FIBP FIP1L1 FLG2 FLII FLNA FLNB FLOT1 FLOT2 FMR1 FN1 FNBP4 FUBP3 FUS FXR1 FYN G3BP1 G3BP2 GAPDH GAR1 GATAD2A GATAD2B GCN1 GDI2 GEMIN4 GK GLG1 GLYR1 GNA11 GNA13 GNAI1 GNAI2 GNAI3 GNAS GNB1 GNB2 GNB4 GNG12 GNG5 GNL3 GPC4 GPC6 GRWD1 GSN GTF2I GTF3C1 GTF3C3 GTF3C4 GTF3C5 GTPBP1 GTPBP4 GTPBP6 H1-0 H1-10 H1-2 H1-4 H2AC14 H2AZ2 H2BC14 H3-3B H4C1 HACD3 HADHA HADHB HBD HCFC1 HDAC1 HDAC2 HEATR1 HELLS HIP1 HNRNPA0 HNRNPA1 HNRNPA2B1 HNRNPA3 HNRNPAB HNRNPC HNRNPD HNRNPDL HNRNPF HNRNPH1 HNRNPH2 HNRNPH3 HNRNPK HNRNPL HNRNPM HNRNPR HNRNPU HNRNPUL1 HP1BP3 HPRT1 HPX HRAS HRNR HS2ST1 HSD17B12 HSP90AA1 HSP90AB1 HSPA1B HSPA5 HSPA8 HSPA9 HSPD1 HTATSF1 IARS1 IGF2BP1 IGF2BP3 IK ILF2 ILF3 IMMT INA INTS1 INTS10 INTS14 INTS3 INTS4 INTS5 IPO4 IPO5 IPO7 IQGAP1 IRS4 ITIH2 ITIH4 IWS1 JAK1 JUP KARS1 KCTD12 KDM1A KDM4D KHDRBS1 KHSRP KIAA1671 KIDINS220 KIF22 KIF23 KIF2A KIF2C KIF4A KIF5B KIN KLHDC1 KMT2A KPNA2 KPNA3 KPNA6 KPNB1 KRI1 KRR1 KRT1 KRT10 KRT14 KRT2 KRT5 KRT8 KRT9 KTN1 LAMTOR1 LAMTOR2 LAMTOR3 LAMTOR5 LARP1 LARP4 LARS1 LAS1L LBR LDHA LDHB LEMD2 LEMD3 LEO1 LETM1 LIG3 LIMA1 LIN7C LLPH LMNA LMNB1 LMNB2 LMO7 LOC102724159 LRCH2 LRP1 LRPPRC LRRC59 LRRFIP2 LSM2 LSM3 LSM4 LSM6 LSM8 LUC7L LUC7L2 LUC7L3 LUZP1 LYAR LYN MACF1 MAFB MAGOHB MAGT1 MAP2K2 MAP4K4 MATR3 MAU2 MAZ MBD3 MBNL1 MCM3 MCM4 MCM5 MCM6 MCM7 MDC1 MDN1 MFAP1 MGST1 MGST3 MKI67 MKRN2 MLEC MMGT1 MORF4L1 MOV10 MOXD1 MPC2 MPG MPRIP MRE11 MRPL15 MRPL17 MRPL21 MRPL22 MRPL3 MRPL38 MRPL39 MRPL4 MRPL47 MRPL48 MRPL9 MRPS14 MRPS22 MRPS27 MRPS34 MRPS35 MRPS6 MRPS7 MRS2 MSH6 MT-CO2 MT-ND1 MT-ND4 MT-ND5 MTA1 MTA2 MTCH1 MTCH2 MTFR1 MTHFD1L MTHFD2 MTPAP MTREX MTX2 MYBBP1A MYH10 MYH9 MYL12A MYL6 MYO18A MYO1B MYO1C MYO1D MYO5A MYO6 NAP1L1 NAPA NAT10 NCAPD2 NCAPG2 NCBP1 NCKAP1 NCOA5 NDUFA10 NDUFA11 NDUFA12 NDUFA13 NDUFA2 NDUFA5 NDUFA6 NDUFA7 NDUFA8 NDUFA9 NDUFAB1 NDUFAF4 NDUFB1 NDUFB10 NDUFB11 NDUFB3 NDUFB4 NDUFB5 NDUFB6 NDUFB8 NDUFB9 NDUFC1 NDUFC2 NDUFS1 NDUFS2 NDUFS3 NDUFS4 NDUFS5 NDUFS6 NDUFS7 NDUFS8 NDUFV1 NDUFV2 NEFL NEFM NEXN NHP2 NIFK NIPBL NKAP NKRF NKX2-5 NME2 NNT NOC2L NOC4L NOL6 NOL7 NOL9 NOLC1 NONO NOP14 NOP16 NOP2 NOP56 NOP58 NOP9 NOSIP NPM1 NPM3 NR2F2 NSA2 NSD2 NSF NSUN2 NSUN5 NTHL1 NTPCR NUCLEOLIN NUDT21 NUMA1 NUP107 NUP133 NUP153 NUP155 NUP160 NUP188 NUP205 NUP210 NUP214 NUP35 NUP50 NUP85 NUP88 NUP93 NUP98 NUSAP1 OCIAD1 OGDH OMA1 ORC5 OSBPL8 OXA1L P4HB PA2G4 PABPC1 PABPC4 PAF1 PAICS PAK1IP1 PALM2AKAP2 PARP1 PARP2 PAXBP1 PBRM1 PCBP1 PCBP2 PCID2 PCMT1 PDCD11 PDCD6 PDCD6IP PDS5A PELO PELP1 PES1 PEX14 PFKL PGAM5 PGLS PGRMC1 PHB1 PHB2 PHF10 PHF5A PHF6 PHF8 PHGDH PI4KA PIK3C2A PIK3R2 PKM PLEC PLG PLRG1 PLS3 PNISR PNN POGZ POLD1 POLDIP3 POLR1G POLR2A POLR2B POLR2C POLR2D POLR2G POLR2L PON1 POP1 POP4 PPFIA1 PPIA PPIB PPIG PPP1CA PPP1CB PPP1CC PPP1R10 PPP1R12A PPP1R18 PPP1R9B PPP2R1A PRC1 PRDX1 PRDX6 PRKACB PRKAR2A PRKDC PRMT1 PRMT5 PRP4K PRPF19 PRPF3 PRPF31 PRPF38A PRPF38B PRPF4 PRPF40A PRPF6 PRPF8 PRPS1 PRRC2C PSIP1 PSMD8 PSPC1 PTBP1 PTDSS1 PUF60 PUM3 QKI RAB11A RAB13 RAB14 RAB1B RAB35 RAB5C RAC1 RACGAP1 RACK1 RAD23B RAD50 RADX RAE1 RAI14 RALA RALY RAN RANBP1 RANBP2 RANGAP1 RAP1A RAP1B RAP2A RARS1 RBBP4 RBBP6 RBBP7 RBM10 RBM12B RBM14 RBM15 RBM17 RBM25 RBM26 RBM27 RBM28 RBM39 RBM4 RBM42 RBM5 RBM8A RBMX RBMX2 RCC1 RCC2 RCL1 RCN2 RDX RFC1 RFC2 RFC3 RFC4 RFC5 RFLNB RHOA RHOT1 RHOT2 RIF1 RIOX2 RMDN3 RNF2 RNPS1 RP2 RP9 RPA1 RPA3 RPL10 RPL10A RPL11 RPL12 RPL13 RPL13A RPL14 RPL15 RPL17 RPL18 RPL18A RPL19 RPL21 RPL22L1 RPL23 RPL23A RPL24 RPL26 RPL27 RPL27A RPL28 RPL29 RPL3 RPL30 RPL31 RPL32 RPL34 RPL35 RPL35A RPL36 RPL36A RPL37A RPL38 RPL4 RPL5 RPL6 RPL7 RPL7A RPL7L1 RPL8 RPL9 RPLP0 RPLP1 RPLP2 RPN1 RPN2 RPP25L RPP30 RPP40 RPRD1A RPRD1B RPRD2 RPS10 RPS11 RPS12 RPS13 RPS14 RPS15 RPS15A RPS16 RPS17 RPS18 RPS19 RPS19BP1 RPS2 RPS20 RPS21 RPS23 RPS24 RPS25 RPS27 RPS27A RPS28 RPS29 RPS3 RPS3A RPS4X RPS5 RPS6 RPS7 RPS8 RPS9 RPSA RPTOR RPUSD3 RRAS2 RRBP1 RRP1 RRP12 RRP1B RRP7A RRP8 RSL1D1 RSRC1 RTCB RTRAF RUVBL1 RUVBL2 S100A10 SACM1L SAFB SAMM50 SAP18 SAP30BP SART1 SATB2 SCAF4 SCML2 SCOC SCRIB SDHA SEC11A SEC13 SEC22B SEC61A1 SEC61B SEC61G SEC63 SEH1L SERBP1 SERPINA3 SF1 SF3A1 SF3A2 SF3A3 SF3B1 SF3B2 SF3B3 SF3B5 SF3B6 SFPQ SFSWAP SFXN1 SGF29 SIN3A SKIC8 SLC12A2 SLC16A1 SLC1A5 SLC25A1 SLC25A11 SLC25A12 SLC25A13 SLC25A20 SLC25A24 SLC25A3 SLC25A4 SLC25A5 SLC25A6 SLC2A1 SLC3A2 SLC4A7 SLC7A1 SLIRP SLIT2 SLTM SLX9 SMARCA1 SMARCA2 SMARCA4 SMARCA5 SMARCB1 SMARCC1 SMARCC2 SMARCD1 SMARCD2 SMARCD3 SMARCE1 SMC1A SMC3 SMCHD1 SMPD4 SMU1 SNAP23 SNIP1 SNRNP200 SNRNP27 SNRNP40 SNRNP70 SNRPA SNRPA1 SNRPB2 SNRPC SNRPD1 SNRPD2 SNRPD3 SNRPE SNRPF SNRPG SNRPN SNTB2 SNU13 SNW1 SNX9 SOAT1 SON SP2 SPCS2 SPCS3 SPECC1 SPECC1L SPEN SPOUT1 SPTAN1 SPTBN1 SPTBN2 SRBD1 SRCAP SREK1 SREK1IP1 SRP14 SRP54 SRP72 SRP9 SRPK1 SRRM1 SRRM2 SRRT SRSF1 SRSF10 SRSF11 SRSF2 SRSF3 SRSF4 SRSF5 SRSF6 SRSF7 SRSF9 SSBP1 SSR1 SSR3 SSR4 SSRP1 STAG2 STEEP1 STK26 STOML2 STRAP STT3A STT3B STXBP3 SUB1 SUGP2 SUN2 SUPT16H SUPT6H SURF4 SYMPK SYNCRIP SYNE2 SYNJ2BP TAF15 TAF2 TAF5 TARDBP TASOR TBL2 TBL3 TCERG1 TCOF1 TCP1 TECR TERF2 TEX10 TF TFAM TFB1M TFCP2 TFIP11 TFRC THOC1 THOC2 THOC3 THOC5 THOC6 THOC7 THRAP3 THYN1 TIA1 TIMM10 TIMM23B TIMM29 TIMM50 TIMM9 TIMMDC1 TJP1 TJP2 TM9SF3 TMA16 TMED10 TMED2 TMED7-TICAM2 TMED9 TMEM33 TMEM43 TMOD3 TMPO TOE1 TOMM22 TOMM40 TOMM5 TOMM6 TOMM70 TOP1 TOP2A TOP2B TOR1AIP1 TPM1 TPM3 TPM4 TPR TPX2 TRA2A TRA2B TRAM1 TRIM21 TRIM28 TRIM33 TRIP12 TRMT10C TRMT112 TRMT1L TRRAP TSLIG3A TSPO TSR3 TUBA1B TUBB TUBB4B TUBB8 TUBG1 TUFM TXN TXNL4A U2AF1 U2AF2 U2SURP UBAP2L UBP1 UBTF UFL1 UHRF1 UPF1 UPF3B UQCR10 UQCRB UQCRC1 UQCRC2 UQCRFS1 UQCRQ URB1 USP10 USP39 USP7 UTP14A UTP18 UTP20 UTP4 UTRN VAPA VAPB VCP VDAC1 VDAC2 VDAC3 VEZF1 VIM VIRMA VPS13A VRK2 VRK3 WDR18 WDR3 WDR33 WDR36 WDR43 WDR5 WDR6 WDR75 WDR82 WIZ WTAP XAB2 XPO1 XPO5 XPOT XRCC5 XRCC6 XRN2 YAP1 YBX1 YEATS2 YES1 YME1L1 YTHDC1 YWHAB YWHAE YWHAQ YWHAZ YY1 ZC3H11A ZC3H14 ZC3H18 ZC3HAV1 ZCCHC17 ZFR ZMPSTE24 ZMYM3 ZMYND8 ZNF146 ZNF207 ZNF24 ZNF326 ZNF512 ZNF512B ZNF593 ZNRD2 ZRANB2
Column: elife-41305-fig2-figsupp1-data2.xlsx-Figure2-figure_supplement_1-sd2-Gene_ID
Caption: Mass spectrometry data from SS18-SSX2 purifications in HEK293T cells

Genes (5): FZD10 GATA3 MYC PAX3 SSX1
Column: elife-41305-fig4-data1.xlsx-Figure_4-soruce_data_1-Unnamed_0
Caption: leads to a similar reduction in chromatin binding as bromodomain deletion (Figure 4C and **Figure 4—source data 1**)  ChIP-qPCR data of HA-tagged BRD9 proteins - BRD9-FL, BRD9 Δbromo and BRD9 Δ311–345 - expressed in HSSYII cells

Genes (19): ACTL6A ARID1A ARID1B ARID2 BCL7B BCL7C BRD7 BRD9 DPF2 SMARCA2 SMARCA4 SMARCA5 SMARCB1 SMARCC1 SMARCC2 SMARCD1 SMARCD2 SMARCD3 SMARCE1
Column: elife-41305-fig2-figsupp1-data4.xlsx-Figure_2-source_data_3-Unnamed_0
Caption: cells (Figure 2B, Figure 2—source data 1 and 2, Figure 2—figure supplement 1D and **Figure 2—figure supplement 1—source data 4**)  Presented is the number of peptides mapping to each of the indicated BAF complex members in purifications of endogenous SS18-SSX1 and SS18-SSX2 expressed in HSSYII and SYO1 cells

Genes (25): ACTB ACTL6A ARID1A ARID1B ARID2 BCL7A BCL7B BCL7C BRD7 BRD9 DPF1 DPF2 DPF3 PHF10 SMARCA1 SMARCA2 SMARCA4 SMARCA5 SMARCB1 SMARCC1 SMARCC2 SMARCD1 SMARCD2 SMARCD3 SMARCE1
Column: elife-41305-fig2-figsupp1-data3.xlsx-Figure2-figure_supplement_1-sd3-Unnamed_0
Caption: Presented is the number of peptides mapping to each of the indicated BAF complex members in purifications of HA-tagged SS18-SSX1 and SS18-SSX2 expressed in HEK293T cells

Genes (25): ACTL6A ARID1A ARID1B ARID2 BCL7A BCL7B BCL7C BICRA BICRAL BRD7 BRD9 DPF1 DPF2 DPF3 PBRM1 PHF10 SMARCA2 SMARCA4 SMARCB1 SMARCC1 SMARCC2 SMARCD1 SMARCD2 SMARCD3 SMARCE1
Column: elife-41305-fig4-figsupp1-data1.xlsx-Figure4-figure_supplement_1-sd1-Protein
Caption: Fold-change of individual BAF complex members identified in SS18-SSX1 purifications from HSSYII cells treated with DMSO or dBRD9-A at 100 nM for 24 hr

Genes (399): A1BG ACIN1 ACTA1 ACTG1 ACTL6A ADAR ADNP AHNAK AKAP8 AKR1B10 AKR1C2 ALB ALDH1A1 ANXA2 ANXA5 APOA4 APOB ARID1A ATAD3A ATP5F1A BANP BAZ1A BAZ1B BCLAF1 BRD7 BRD9 BUB3 C4B CBX3 CBX5 CCAR2 CDC23 CDC27 CDC5L CDC73 CEP170 CHD3 CHD4 CHERP CHTOP CNN3 CPSF2 CSNK2A1 CSNK2B CSTF1 CTBP1 CTNNB1 CTR9 DDX1 DDX17 DDX18 DDX21 DDX23 DDX39A DDX3X DDX46 DDX5 DDX50 DEK DHX15 DHX9 DKC1 DPF2 DYNLL2 EEA1 EEF2 EFTUD2 EHMT2 EIF2AK2 EIF4A3 ELAVL1 ELOB EMG1 ENO1 ERH EWSR1 FBL FLNA FSCN1 FUBP3 FUS G6PD GAPDH GAR1 GATAD2A GC GTF2I GTF3C1 H1-2 H1-5 H2AC14 H2BC13 H2BC21 H3-3B H3-7 H4C1 HDAC2 HNRNPA0 HNRNPA1 HNRNPA2B1 HNRNPA3 HNRNPAB HNRNPC HNRNPD HNRNPDL HNRNPF HNRNPH1 HNRNPH2 HNRNPH3 HNRNPK HNRNPL HNRNPM HNRNPR HNRNPU HNRNPUL1 HNRNPUL2 HP1BP3 HPX HSP90AB1 HSPA1A HSPA5 HSPA6 HSPA8 HSPA9 HSPD1 IGF2BP1 ILF2 ILF3 IMP3 ITIH2 KANK2 KHDRBS1 KHSRP KPNB1 KRT1 KRT10 KRT14 KRT16 KRT18 KRT2 KRT5 KRT6B KRT8 KRT9 LAS1L LDHA LEO1 LMNA LMNB1 LMNB2 LMO7 LRRC59 LUC7L2 LUC7L3 LUZP1 MACROH2A1 MATR3 MBD3 MCM3 MCM5 MDN1 MEOX2 MFAP1 MPHOSPH10 MRE11 MRPS16 MRPS18B MRPS2 MRPS22 MRPS23 MRPS25 MRPS26 MRPS28 MRPS33 MRPS34 MRPS35 MRPS5 MRPS6 MRPS7 MTA2 MTREX MTSS1 MYBBP1A MYL6 NBN NCOA5 NFIB NFIX NKRF NME2 NOC2L NOL9 NONO NOP56 NPM1 NR2F2 NRAS NUDT21 NUMA1 PABPC1 PACSIN3 PCBP1 PDS5A PELP1 PHF5A PIK3R2 PKM PLEC PLRG1 PNN POGZ POLDIP3 POLR2A POLR2B POLR2E PPIA PPP1CA PRDX1 PRDX2 PRKDC PRMT1 PRP4K PRPF19 PRPF40A PRPF6 PRPF8 PRRX1 PSIP1 PTBP1 PTCD3 PUF60 RACK1 RAD21 RAD50 RALY RAN RANBP2 RBBP4 RBFOX2 RBM12B RBM14 RBM15 RBM22 RBM25 RBM39 RBM4 RBMX RCC1 RCC2 RNPS1 RPL10A RPL4 RPL7 RPRD1B RPS10 RPS11 RPS12 RPS13 RPS15A RPS16 RPS17 RPS18 RPS19 RPS2 RPS20 RPS21 RPS23 RPS25 RPS27 RPS29 RPS3 RPS3A RPS4X RPS5 RPS6 RPS8 RPS9 RPSA RTCB RUVBL1 RUVBL2 S100A11 SAFB SAFB2 SAMD1 SAP18 SART1 SCAF11 SCAF4 SEC61A1 SENP3 SERPINA3 SF1 SF3A1 SF3A3 SF3B1 SF3B2 SF3B3 SF3B6 SFPQ SIPA1 SLC25A5 SLC25A6 SLTM SMARCA1 SMARCA4 SMARCA5 SMARCB1 SMARCC1 SMARCC2 SMARCD1 SMARCE1 SMC1A SMC3 SMU1 SNRNP200 SNRNP40 SNRNP70 SNRPA1 SNRPD1 SNRPD2 SNRPN SNW1 SRP14 SRP9 SRRM1 SRRM2 SRRT SRSF1 SRSF10 SRSF3 SRSF5 SRSF6 SRSF7 SRSF9 SSRP1 SSX2 STAG2 STOML2 STRBP SUGP2 SUPT5H SUPT6H SYNCRIP TAF15 TARDBP TCOF1 TEX10 THOC1 THOC2 THOC5 THOC6 THRAP3 TIA1 TLN1 TMPO TOP2A TP53BP1 TPM3 TPX2 TRA2A TRA2B TRIM28 TRPS1 TUBA1A TUBB TUBB2A TUBB4B TXN TXNDC12 U2AF1 U2AF2 U2SURP UBTF UHRF1 UQCR10 USF2 UTP25 VDAC2 VIM VIRMA WDR18 WDR33 WDR82 XRCC5 XRCC6 XRN2 YBX1 YLPM1 YTHDC1 ZBTB10 ZC3H11A ZC3H18 ZFHX4 ZFR ZMYM4 ZNF326 ZNF512 ZNF638
Column: elife-41305-fig2-data2.xlsx-Figure_2-source_data_2-Gene_ID
Caption: be a component of the BAF complex in several normal tissues (Kadoch et al., **2**)  Mass spectrometry data from endogenous SS18-SSX2 purifications in SYO1 cells

Genes (377): A2M ACTA1 ACTG1 ACTL6A ACTN1 ADAR ADNP AHSG AKR1A1 AKR1B1 AKR1B10 AKR1B15 AKR1C1 AKR1C2 AKR1D1 AKT1 ALB ALDH1A1 ALDH3A1 ALDOA ALYREF AMBP AMZ2 ANAPC10 ANAPC7 ANXA1 ANXA2 ANXA4 ANXA5 APCS APOA1 APOA4 APOB ARGLU1 ARID1A ARID1B ARID2 ATP5F1A BAZ1B BCL7B BCLAF1 BICRA BRD4 BRD7 BRD9 C1QA C4B CAPN2 CCAR2 CDC23 CDC5L CDC73 CFB CFL1 CHD4 CHTOP CIRBP CLU CNN2 CP CSNK2A1 CTR9 CUL5 DAZAP1 DDX1 DDX17 DDX21 DDX23 DDX39B DDX3X DDX46 DDX49 DDX5 DHX15 DHX9 DLAT DPF2 DYNLL2 EEF2 EFTUD2 EIF4A3 ELAVL1 ELOB ELOC ENO1 ERBIN ERH ESYT1 FBL FGA FHL3 FLNA FN1 FUBP3 FUS G6PD GAPDH GATAD2A GC GPR179 GSPT1 GTF2I H1-2 H2AC14 H2BC14 H3-7 H4C1 HBB HDAC1 HDAC2 HEXB HMOX1 HNRNPA0 HNRNPA1 HNRNPA2B1 HNRNPA3 HNRNPAB HNRNPC HNRNPD HNRNPDL HNRNPF HNRNPH1 HNRNPH2 HNRNPH3 HNRNPK HNRNPL HNRNPLL HNRNPM HNRNPR HNRNPU HNRNPUL1 HNRNPUL2 HP1BP3 HPX HRNR HSP90AB1 HSPA1B HSPA5 HSPA6 HSPA8 HSPA9 HSPB1 HSPD1 HSPE1 IGF2BP1 IK ILF2 ILF3 IQGAP1 ITIH2 ITIH4 IWS1 KCNK1 KHDRBS1 KHSRP KNG1 KPLCE KPRP KRT1 KRT10 KRT14 KRT16 KRT18 KRT2 KRT5 KRT6B KRT6C KRT7 KRT8 KRT81 KRT9 LANCL1 LDHA LDHB LEO1 LGALS1 LMNA LMNB1 LMNB2 LRP1 LRPPRC LUC7L2 LUC7L3 MAP2K1 MAP2K2 MATR3 MDH2 MEMO1 MIF MRPL12 MRPS17 MRPS22 MRPS23 MTA2 MYL6 NCBP2 NCKAP1 NCOA5 NME1 NONO NPM1 NUMA1 P4HB PABPC1 PAF1 PCBP1 PCMT1 PCMTD1 PCMTD2 PDIA6 PFN1 PGAM5 PGLS PHF3 PHF5A PIK3R2 PKM PLRG1 PNN POLR2A POLR2B POLR2C POLR2D POLR2E POLR2F POLR2G POLR2H POLR2I POLR2J3 POLR2K POLR2L PPHLN1 PPIA PPP1CB PPP1R10 PRDX1 PRDX2 PRKDC PRPF19 PRPF40A PRPF6 PRPF8 PSIP1 PTBP1 PTMA PUF60 QKI RALY RB1CC1 RBBP4 RBFOX2 RBM12B RBM14 RBM25 RBM39 RBM4 RBMX RCC1 RCC2 RNMT RNPS1 RPRD1A RPRD1B RPRD2 RPS11 RPS15A RPS16 RPS18 RPS2 RPS25 RPS4X RPS9 RPSA RPTOR RSL1D1 RTCB S100A11 SAFB SAFB2 SAP18 SCAF11 SCAF4 SDHA SERPINA3 SERPIND1 SF1 SF3A3 SF3B1 SF3B2 SF3B3 SF3B4 SF3B5 SF3B6 SFPQ SHMT1 SIRT2 SKIC8 SLC25A3 SLC25A5 SLC25A6 SMARCA2 SMARCA4 SMARCA5 SMARCB1 SMARCC1 SMARCC2 SMARCD1 SMARCD2 SMARCD3 SMARCE1 SNRNP200 SNRNP40 SNRNP70 SNRPA SNRPA1 SNRPC SNRPD1 SNRPD2 SNRPD3 SNRPF SNRPG SNRPN SNU13 SNX13 SPTAN1 SRP14 SRP9 SRRM1 SRRT SRSF1 SRSF10 SRSF11 SRSF2 SRSF3 SRSF6 SRSF7 SRSF9 STK26 SUB1 SUPT5H SUPT6H SYNCRIP TAF15 TARDBP THOC6 THRAP3 TIA1 TIAL1 TKT TMPO TPI1 TPM3 TRA2A TRA2B TRIM21 TSPO TUBA1B TUBB TUBB4B TXN U2AF1 U2AF2 UBB UCHL1 UGDH VCP VDAC2 VIM WDR82 XRCC5 XRCC6 XRN2 YBX3 YWHAQ ZFR ZNF326 ZNF768
Column: elife-41305-fig2-data1.xlsx-Figure_2-source_data_1-Figure
Caption: BRD9 co-purifies with endogenous SS18-SSX containing BAF complexes in synovial sarcoma cells (Figure 2B, **Figure 2—source data 1**)  Mass spectrometry data from endogenous SS18-SSX1 purifications in HSSYII cells

Paper: PMC6277197
